Paper: PMC4535951
Gene lists read by software from the paper's tables and supplementary files (Rummagene). Names were converted to human gene symbols, whatever the organism studied; row order is not kept.

Column: pone.0134346.s012.xlsx-Supp_Table_9-Supplementary_table_9_Gene_Expression_Levels_of_Protein_Tyrosine_Kinases; pone.0134346.s012.xlsx-Supp_Table_9-Unnamed_2; pone.0134346.s012.xlsx-Supp_Table_9-Unnamed_12
Caption: S7 Table, S8 Table and **S9 Table**  Gene Expression Levels of Protein Tyrosine Kinases.(XLSX)  Click here for additional data file
Genes (100): ABL1 ABL2 ALK AXL BLK BMX BTK CSF1R CSK DDR1 DDR2 EGFR EPHA1 EPHA10 EPHA2 EPHA3 EPHA4 EPHA5 EPHA6 EPHA7 EPHA8 EPHB1 EPHB2 EPHB3 EPHB4 EPHB6 ERBB2 ERBB3 ERBB4 FER FES FGFR1 FGFR2 FGFR3 FGFR4 FGR FLT1 FLT3 FLT4 FRK FYN HASPIN HCK IGF1R ILK INSR INSRR IRAK4 ITK JAK1 JAK2 JAK3 KDR KIT KSR1 LCK LMTK1 LMTK2 LMTK3 LTK LYN MAP3K20 MATK MERTK MET MST1R MUSK NPR1 NTRK1 NTRK2 NTRK3 PDGFRA PDGFRB PKDCC PLK4 PTK2 PTK2B PTK6 PTK7 RET ROR1 ROR2 ROS1 RYK SRC SRMS STYK1 SYK TEC TEK TEX14 TIE1 TNK1 TNK2 TNNI3K TXK TYK2 TYRO3 YES1 ZAP70

Column: pone.0134346.s010.xlsx-Supp_Table_7-Supplementary_Table_7_Gene-level_expression_of_high-confidence_driver_genes_in_P0_PDX_tumors; pone.0134346.s010.xlsx-Supp_Table_7-Unnamed_9; pone.0134346.s010.xlsx-Supp_Table_7-Unnamed_10; pone.0134346.s010.xlsx-Supp_Table_7-Unnamed_19
Caption: (Figure B in S2 Fig, **S7 Table**)  Gene-level expression of high-confidence driver genes in P0 PDX tumors.(XLSX)  Click here for additional data file
Genes (288): AARS2 ABCB1 ABL1 ACVR1B ADAM10 ADCY1 ADORA2A AFDN AHNAK2 AJUBA AK9 AKAP9 AKT1 AMPH ANAPC1 ANKRD12 APAF1 APC AR ARHGAP32 ARHGAP35 ARHGEF6 ARID1A ARID2 ARID5B ASPM ASXL1 ATG13 ATM ATR ATRX AXIN2 B2M BAP1 BARD1 BCLAF1 BCOR BLM BLTP1 BLTP3B BRAF BRCA1 BRCA2 BUB1B CAD CARM1 CASP8 CAST CBFB CCAR1 CCND1 CDC73 CDH1 CDK12 CDKN1A CDKN1B CDKN2A CDKN2C CEBPA CFH CHD4 CHD8 CHEK2 CIC CLIP1 CLTC CLTCL1 COL18A1 CREB1 CRTC1 CRTC3 CSDE1 CTCF CTNNB1 CTNND1 CTTN CUL1 CYLD DDX5 DHX9 DICER1 DMD DNMT3A DOCK2 EEF1A1 EGFR EIF4A2 ELF3 EP300 ERBB2 ERBIN ERCC2 ESR1 EWSR1 EZH2 FANCA FBN2 FBXO11 FBXW7 FES FGFR2 FGFR3 FLT3 FN1 FOXA1 FOXA2 GATA3 GNAI1 GNAS GOLGA5 GOT2 GPHN GPS2 GTF2H1 H3-5 HGF HLA-A HLA-B HMGXB4 HRAS HSP90AB1 HSPA8 HUWE1 IDH1 IDH2 IRS2 ITGA6 JAK2 KALRN KDM5C KDM6A KEAP1 KIFC3 KIT KMT2A KMT2C KRAS LCP1 LEPR LIFR LPP LRRK2 LUM LYN LZTR1 MAP2K4 MAP3K1 MAP3K3 MAP3K4 MAPK8IP1 MAST2 MATK MAX MDC1 MECOM MED12 MED13 MED17 MEF2A METTL14 MLLT10 MLLT3 MMP2 MN1 MSN MST1 MTOR MYB MYH9 NAV3 NBPF10 NCOA3 NCOA4 NCOR1 NCOR2 NEB NEDD4L NF1 NFE2L2 NIN NLRP3 NONO NOTCH1 NPM1 NR1H2 NR4A2 NRAS NSD1 NSD2 NSD3 NUMA1 NUP214 NUP93 NUP98 PABPC1 PBRM1 PCBP1 PCM1 PDGFRA PHF6 PHLDA1 PIK3CA PIK3CB PIK3CG PIK3R1 PIP5K1A PLCG1 PLEC POTEF PPP2R1A PRKAR1A PRKCD PRPF8 PSEN1 PTEN PTPN11 RAC1 RAD21 RANBP2 RANBP3 RASA1 RB1 RBMX RHEB RHOA RNF213 RNF43 RPGR RPL22 RPL5 RPSA2 RUNX1 RXRA SETD2 SF3B1 SGK1 SIN3A SMAD2 SMAD4 SMARCA4 SMC1A SMC3 SOS1 SOX17 SPATA6 SPEN SPOP STAG2 STAT3 STK11 SUZ12 SYNE1 TAF1 TBL1XR1 TBX3 TCF12 TCF7 TCF7L2 TET2 TFDP1 TGFBR2 TGIF1 TJP2 TNFRSF10C TOM1 TOP3A TP53 TP53BP1 TPR TRIM7 TRIO TRIP11 TSC2 TUBA1A TXNIP U2AF1 VHL WRN WT1 ZFHX3 ZFP36L1 ZFP36L2 ZMYM2 ZNF132 ZNF300 ZNF814 ZNF844 ZNF91

Column: pone.0134346.s008.xlsx-Supp_Table_5-Unnamed_2; pone.0134346.s006.xlsx-Supp_Table_3-Supplementary_Table_3_Mutations_of_BLCA_Significantly_Mutated_Genes_Identified_in_BLCA_PDX_Models
Caption: (**S5 Table**)  Integrated Mutation and Expression Data for Significantly Mutated Genes Identified in BLCA PDX Models.(XLSX)  Click here for additional data file
Genes (43): ADCY2 ARID1A ATG2B ATM BRAF CASP8 CATSPERT CDH1 CDKN2A CHD9 CSMD3 DISP1 EP300 ERBB2 ERBIN FAT1 FAT4 FBXW7 FGFR2 FOXA1 KALRN KLF5 KMT2C KMT2D LRP2 MERTK MLH1 MTOR MYH10 NCF2 NOTCH1 NUP98 PDZD2 PIK3CA SETD2 SETDB1 SYNE1 SYNE2 TBX3 TP53 TSC1 ZFR2 ZNF814

Column: pone.0134346.s008.xlsx-Supp_Table_5-Unnamed_19
Caption: (**S5 Table**)  Integrated Mutation and Expression Data for Significantly Mutated Genes Identified in BLCA PDX Models.(XLSX)  Click here for additional data file
Genes (42): ADCY2 ARID1A ATG2B ATM BRAF CASP8 CATSPERT CDH1 CDKN2A CHD9 CSMD3 DISP1 EP300 ERBB2 ERBIN FAT1 FAT4 FBXW7 FGFR2 FOXA1 KALRN KLF5 KMT2C LRP2 MERTK MLH1 MTOR MYH10 NCF2 NOTCH1 NUP98 PDZD2 PIK3CA SETD2 SETDB1 SYNE1 SYNE2 TBX3 TP53 TSC1 ZFR2 ZNF814

Column: pone.0134346.s011.xlsx-Supp_Table_8-Supplementary_Table_8_Expression_of_Genes_Encoding_Therapeutic_Targets_of_Agents_that_are_Approved_in_Clinical_Trials_and_or_listed_as_a_COSMIC_Compound; pone.0134346.s011.xlsx-Supp_Table_8-Unnamed_3; pone.0134346.s011.xlsx-Supp_Table_8-Unnamed_12
Caption: S7 Table, **S8 Table**  Expression of Genes Encoding Therapeutic Targets of Agents that are Approved, in Clinical Trials, and/or listed as a COSMIC Compound.(XLSX)  Click here for additional data file
Genes (218): ABL1 ABL2 AKT1 AKT2 AKT3 ALK APC APH1A APH1B AR ARFGAP1 ATM ATP2A2 AURKA AURKB AURKC AXL BCL2 BCL2A1 BCL2L1 BCL2L2 BIRC2 BIRC3 BIRC5 BIRC6 BIRC7 BMX BRAF BRCA2 BTK CASP3 CCNE1 CCR4 CD19 CD22 CD52 CD74 CDH1 CDK1 CDK2 CDK4 CDK5 CDK6 CDK7 CDK8 CDK9 CDKN2A CHEK1 CHEK2 CHUK CSF1R CTLA4 CTNNB1 CYP19A1 DDR1 DDR2 DHFR DIABLO EGFR EPHA3 EPHA8 EPHB4 ERBB2 ERBB3 ERBB4 ESR1 ESR2 FAS FBXW7 FGFR1 FGFR2 FGFR3 FLT1 FLT3 FLT4 FNTA GNAS GSK3A GSK3B HDAC1 HDAC10 HDAC11 HDAC2 HDAC3 HDAC4 HDAC5 HDAC6 HDAC7 HDAC8 HDAC9 HSP90AA1 HSP90AB1 HSPA14 HSPA1A HSPA1B HSPA4 IGF1R IKBKB IKBKE IL2RA ITK JAK1 JAK2 JAK3 KDR KIF11 KIT KRAS LCK LRP1B LYN MAP2K1 MAP2K2 MAP3K20 MAPK1 MAPK11 MAPK14 MAPK7 MAPK8 MAPK9 MCL1 MDM2 MET MLH1 MS4A1 MSH6 MST1R MTOR MYC NAIP NF1 NFKB1 NTRK1 NTRK2 P4HA1 P4HA2 P4HA3 P4HB P4HTM PAK1 PAK2 PAK3 PAK4 PARP1 PARP2 PDCD1 PDGFRA PDGFRB PDK1 PGF PIK3CA PIK3CB PIK3CD PIK3CG PIM3 PLK1 PLK2 PLK3 PPM1D PPP1R15A PRKAA1 PRKCA PRKCB PRKCD PRKCE PRKCG PRKCI PRKCQ PRKCZ PRKDC PSENEN PTK2 PTPN11 PTPN6 RAC1 RAF1 RARA RARB RARG RB1 RET RICTOR ROCK1 ROCK2 ROS1 RPS6KA1 RPS6KA2 RPS6KA3 RPS6KA5 RPS6KB1 RXRA RXRB RXRG SGK3 SLC19A1 SMAD2 SMAD4 SMO SRC STK11 SYK TBK1 TEC TEK TNF TNFRSF10A TNFRSF10B TNFRSF8 TOP1 TOP2A TOP2B TP53 TSC1 VEGFA VEGFB VEGFC WEE1 XIAP

Column: pone.0134346.s009.xlsx-Supp_Table_6-Supplementary_Table_6_Expression_Levels_of_BLCA_Driver_and_Significantly_Mutated_Genes_-_Identified_by_TCGA_IntOGen_and_BGI_Analyses; pone.0134346.s009.xlsx-Supp_Table_6-Unnamed_10; pone.0134346.s009.xlsx-Supp_Table_6-Unnamed_19
Caption: (Figure A in S2 Fig, **S6 Table**)  Expression Levels of BLCA Driver and Significantly Mutated Genes—Identified by TCGA, IntOGen, and BGI Analyses.(XLSX)  Click here for additional data file
Genes (235): ACSL6 ACTB ACTG1 ADAM10 ADCY2 AFF4 AHNAK AHR AMER1 ANK2 ANK3 APC AQR ARFGAP1 ARFGEF2 ARHGAP26 ARHGAP35 ARID1A ARID1B ATG2B ATM ATR AVL9 BAP1 BCL2L1 BCLAF1 BCOR BLM BMPR2 BRAF BRCA1 BTG2 C4orf17 CAD CARM1 CASP8 CAST CAT CATSPERE CATSPERT CCAR1 CCND1 CCND3 CCNE1 CCT5 CD86 CDH1 CDK12 CDKN1A CDKN1B CDKN2A CEP290 CHD3 CHD6 CHD9 CHEK2 CIC CLASP2 CLSPN CLTC CNOT1 COL3A1 COPS2 CREBBP CSDE1 CSMD3 CTCF CTNNB1 CUL2 DDX3X DDX5 DELE1 DICER1 DIS3 DISP1 DLG1 E2F3 EEF1B2 EGFR EIF2AK3 EIF4A2 EIF4G1 ELF1 ELF3 EP300 ERBB2 ERBB3 ERBIN ERCC2 ESPL1 FAT1 FAT4 FBXW7 FGFR2 FGFR3 FKBP5 FLNB FLT3 FN1 FOXA1 FOXQ1 FUS G3BP2 GNAS GOLGA5 GPC5 GPS2 HEXA HLA-A HNRNPDL HORMAD1 HRAS HSP90AA1 HSP90AB1 HSPA8 IDH1 IL18RAP IREB2 IRS2 KALRN KDM6A KEAP1 KLC4 KLF5 KLF6 KMT2A KMT2C KRAS LAMA4 LIMA1 LNX1 LRP2 MAP3K1 MAP3K4 MAP4K3 MDM2 MECOM MED12 MED24 MERTK MET MGA MLH1 MTBP MTOR MYC MYCL MYH10 MYH11 NAP1L1 NCF2 NCOR1 NCOR2 NDRG1 NECTIN4 NF1 NFE2L2 NFE2L3 NLRP14 NOTCH1 NPR2 NRAS NUP107 NUP98 NUTM1 OPCML PAIP1 PCDH18 PCSK6 PDZD2 PHF6 PIK3CA PIK3CB PIK3R4 PIP5K1A PLCB1 PPARG PPP1R9A PTEN PTPRU RAD21 RASA1 RB1 RBM5 RHOA RHOB RPSA2 RXRA SEMA6D SETD2 SETDB1 SF3A3 SF3B1 SFPQ SH3RF1 SMAD4 SMC1A SOS1 SOS2 SOX4 SPAG1 SRRM2 STAG1 STAG2 STK4 SUZ12 SYNE1 SYNE2 TAF1 TAOK1 TAOK2 TAOK3 TBL1XR1 TBX3 TGFBR2 THRAP3 TNPO1 TP53 TP53BP1 TRAK1 TRIM23 TRIO TRRAP TSC1 TXNIP YAP1 ZFHX3 ZFP36L1 ZFP36L2 ZFR2 ZMYM2 ZMYND8 ZNF703 ZNF80 ZNF814

Column: pone.0134346.s009.xlsx-Supp_Table_6-Unnamed_1; pone.0134346.s009.xlsx-Supp_Table_6-Unnamed_5
Caption: (Figure A in S2 Fig, **S6 Table**)  Expression Levels of BLCA Driver and Significantly Mutated Genes—Identified by TCGA, IntOGen, and BGI Analyses.(XLSX)  Click here for additional data file
Genes (29): ARID1A BTG2 CCND3 CDKN1A CDKN2A ELF3 EP300 ERBB3 ERCC2 FBXW7 FGFR3 FOXA1 FOXQ1 HRAS KDM6A KLF5 KMT2D NFE2L2 PAIP1 PIK3CA RB1 RHOA RHOB RXRA STAG2 TP53 TSC1 TXNIP ZFP36L1

Column: pone.0134346.s009.xlsx-Supp_Table_6-Unnamed_2
Caption: (Figure A in S2 Fig, **S6 Table**)  Expression Levels of BLCA Driver and Significantly Mutated Genes—Identified by TCGA, IntOGen, and BGI Analyses.(XLSX)  Click here for additional data file
Genes (20): BCL2L1 CCND1 CCNE1 CDKN2A CREBBP E2F3 EGFR ERBB2 FGFR3 MDM2 MYC MYCL NCOR1 NECTIN4 PPARG PTEN RB1 SOX4 YAP1 ZNF703

Column: pone.0134346.s009.xlsx-Supp_Table_6-Unnamed_3
Caption: (Figure A in S2 Fig, **S6 Table**)  Expression Levels of BLCA Driver and Significantly Mutated Genes—Identified by TCGA, IntOGen, and BGI Analyses.(XLSX)  Click here for additional data file
Genes (32): ARID1A BTG2 CCND3 CDKN1A CDKN2A ELF3 EP300 ERBB3 ERCC2 FBXW7 FGFR3 FOXA1 FOXQ1 GPC5 HORMAD1 HRAS KDM6A KLF5 KMT2D NFE2L2 PAIP1 PIK3CA RB1 RHOA RHOB RXRA STAG2 TP53 TSC1 TXNIP ZFP36L1 ZFR2

Column: pone.0134346.s009.xlsx-Supp_Table_6-Unnamed_4
Caption: (Figure A in S2 Fig, **S6 Table**)  Expression Levels of BLCA Driver and Significantly Mutated Genes—Identified by TCGA, IntOGen, and BGI Analyses.(XLSX)  Click here for additional data file
Genes (11): ATM CDKN2A CTNNB1 ERBB2 ERBB3 FBXW7 FGFR3 HRAS PIK3CA RB1 TP53

Column: pone.0134346.s009.xlsx-Supp_Table_6-Unnamed_6
Caption: (Figure A in S2 Fig, **S6 Table**)  Expression Levels of BLCA Driver and Significantly Mutated Genes—Identified by TCGA, IntOGen, and BGI Analyses.(XLSX)  Click here for additional data file
Genes (18): BCL2L1 CCND1 CCNE1 CDKN2A CREBBP E2F3 EGFR ERBB2 FGFR3 MDM2 MYC MYCL NCOR1 NECTIN4 PPARG PTEN RB1 YAP1

Column: pone.0134346.s009.xlsx-Supp_Table_6-Unnamed_7
Caption: (Figure A in S2 Fig, **S6 Table**)  Expression Levels of BLCA Driver and Significantly Mutated Genes—Identified by TCGA, IntOGen, and BGI Analyses.(XLSX)  Click here for additional data file
Genes (156): ACSL6 ACTB ACTG1 ADAM10 AFF4 AHNAK AHR AMER1 ANK3 APC AQR ARFGAP1 ARFGEF2 ARHGAP26 ARHGAP35 ARID1A ARID1B ATR BAP1 BCLAF1 BCOR BLM BMPR2 BRAF BRCA1 CAD CARM1 CASP8 CAST CAT CCAR1 CCT5 CDH1 CDK12 CDKN1A CDKN1B CDKN2A CEP290 CHD3 CHD9 CHEK2 CIC CLASP2 CLSPN CLTC CNOT1 COPS2 CSDE1 CTCF CTNNB1 CUL2 DDX3X DDX5 DICER1 DIS3 DLG1 EEF1B2 EIF2AK3 EIF4A2 EIF4G1 ELF1 ELF3 EP300 ERBB3 ERBIN ERCC2 FAT1 FBXW7 FGFR2 FGFR3 FKBP5 FLT3 FN1 FUS G3BP2 GNAS GOLGA5 GPS2 HLA-A HNRNPDL HRAS HSP90AA1 HSP90AB1 HSPA8 IDH1 IREB2 IRS2 KDM6A KEAP1 KLF6 KMT2C KMT2D LIMA1 MAP3K1 MAP3K4 MAP4K3 MECOM MED12 MED24 MET MGA MLH1 MTOR MYH10 MYH11 NAP1L1 NCF2 NCOR2 NDRG1 NFE2L2 NOTCH1 NRAS NUP107 NUP98 PCDH18 PCSK6 PHF6 PIK3CB PIP5K1A PTEN PTPRU RAD21 RASA1 RB1 RBM5 RHOA RPSA2 SETD2 SETDB1 SF3A3 SF3B1 SFPQ SMAD4 SMC1A SOS1 SOS2 STAG1 STAG2 STK4 SUZ12 TAF1 TAOK1 TAOK2 TBL1XR1 TBX3 TGFBR2 THRAP3 TNPO1 TP53 TP53BP1 TRIO TSC1 TXNIP ZFP36L2 ZMYM2 ZNF814

Column: pone.0134346.s009.xlsx-Supp_Table_6-Unnamed_8
Caption: (Figure A in S2 Fig, **S6 Table**)  Expression Levels of BLCA Driver and Significantly Mutated Genes—Identified by TCGA, IntOGen, and BGI Analyses.(XLSX)  Click here for additional data file
Genes (54): ADCY2 ANK2 ANK3 ARID1A ATG2B AVL9 C4orf17 CATSPERE CATSPERT CD86 CHD6 CLSPN COL3A1 CREBBP DELE1 DISP1 EP300 ERBB3 ESPL1 FGFR3 FLNB HEXA HRAS IL18RAP KDM6A KLC4 KMT2A KMT2C KRAS LAMA4 LNX1 LRP2 MERTK MTBP NCOR1 NF1 NFE2L3 NLRP14 NPR2 NUTM1 OPCML PLCB1 PPP1R9A RB1 SEMA6D SH3RF1 SPAG1 SRRM2 TAOK3 TP53 TRIM23 ZFHX3 ZMYND8 ZNF80

Column: pone.0134346.s009.xlsx-Supp_Table_6-Unnamed_9
Caption: (Figure A in S2 Fig, **S6 Table**)  Expression Levels of BLCA Driver and Significantly Mutated Genes—Identified by TCGA, IntOGen, and BGI Analyses.(XLSX)  Click here for additional data file
Genes (36): ANK2 ANK3 ARID1A ATM CHD6 CREBBP CSMD3 ELF3 EP300 ERBB2 ERBB3 ERCC2 ESPL1 FAT4 FGFR3 KALRN KDM6A KMT2A KMT2C KRAS LAMA4 LRP2 NCOR1 NF1 NFE2L3 PDZD2 PIK3CA PIK3R4 RB1 STAG2 SYNE1 SYNE2 TP53 TRAK1 TRRAP TSC1
